Paper: PMC11529264
Gene lists read by software from the paper's tables and supplementary files (Rummagene). Names were converted to human gene symbols, whatever the organism studied; row order is not kept.

Column: 12864_2024_Article_10909.nxml-Table_2-M_bovis_strains
Genes (5): RPS20 RPS23 RPS28 RPS29 RPS5
